Gene lists read by software from the paper's tables and supplementary files (Rummagene). Names were converted to human gene symbols, whatever the organism studied; row order is not kept.

Genes (10): CD3D, CD79A, CLDN5, COL1A1, EPCAM, KLRD1, LYZ, PTPRC, SDC1, TPSAB1
Column: 12935_2025_3709_MOESM5_ESM.docx-0-Marker_gene

Genes (10): CD3E, CD4, CD8A, CDH5, CST3, DCN, GNLY, KRT18, MS4A1, TPSB2
Column: 12935_2025_3709_MOESM5_ESM.docx-0-Marker_gene_1

Genes (6): CD14, CD3G, GZMK, KRT19, MZB1, PDGFRA
Column: 12935_2025_3709_MOESM5_ESM.docx-0-Marker_gene_2

Genes (11): ADAMTS4, APOD, CCL21, COL5A1, GPX3, IGFBP3, INHBA, KRT19, MT1A, PTGDS, RBP1
Column: 12935_2025_3709_MOESM5_ESM.docx-1-Marker_gene

Genes (11): AGT, CCL11, COL6A3, COLEC11, COXFA4L2, CXCL12, HIGD1B, HLA-DPB1, ISLR, KRT8, SERPINF1
Column: 12935_2025_3709_MOESM5_ESM.docx-1-Marker_gene_1

Genes (11): APOE, COL1A1, COLEC11, CPE, CTHRC1, HLA-DRB1, IL6, LUM, PDK4, SAA1, SFRP2
Column: 12935_2025_3709_MOESM5_ESM.docx-1-Marker_gene_2

Genes (11): ARHGDIB, CCL2, CD74, COL1A2, CYP1B1, GEM, ISYNA1, MMP14, RGS5, SLPI, SPON2
Column: 12935_2025_3709_MOESM5_ESM.docx-1-Marker_gene_3

Genes (8): CCL19, COL3A1, FN1, GJA4, HLA-DRA, MAP1B, POSTN, VCAN
Column: 12935_2025_3709_MOESM5_ESM.docx-1-Marker_gene_4

Genes (10): C1S, DCN, FBLN1, LRP1, LUM, MFAP4, MMP2, NBL1, RARRES2, S100A13
Column: 12935_2025_3709_MOESM5_ESM.docx-2-Target_Name

Genes (30): BICC1, C1S, C3, CCDC80, CLMP, COL8A1, CTHRC1, CTSK, DCN, DIO2, FAP, FBLN1, FBLN2, LRP1, LTBP2, LUM, MFAP2, MFAP4, MMP2, MXRA5, NBL1, PDGFRA, PDPN, RARRES2, S100A13, SFRP2, STEAP1, STEAP2, TMEM158, TMEM176B
Column: 12935_2025_3709_MOESM5_ESM.docx-4-Marker_gene

Paper: PMC11871762
